Paper: PMC11619257
Gene lists read by software from the paper's tables and supplementary files (Rummagene). Names were converted to human gene symbols, whatever the organism studied; row order is not kept.

Column: 12885_2024_13271_MOESM5_ESM.xlsx-Sheet_1-Unnamed_0
Genes (77): ABCA4, ADAMTSL4, ADGRV1, ARHGAP24, BATF2, BST2, CA12, CCL5, CENPK, CLDN2, CLEC10A, CPNE4, DEPDC1B, DNALI1, EDA, EDN3, EFCC1, EPHX4, EPN3, GALNT17, GINS1, GJB2, GLDN, GPR137B, GRHL1, GRM4, GZMA, HLF, JUN, KCTD12, KLF2, KY, LGI3, LGR6, LTBP4, MAMDC2, MANEAL, MAOB, MEOX2, MKX, MT1G, MYO3A, NALCN, NAPSA, NECTIN3, NKAIN4, NKG7, OLFM2, PAK3, PAX9, PCSK1N, PLAAT4, PLCE1, PTGER4, PTPRD, RAD51AP1, RASL11A, RIMS2, RUNX1T1, RYR2, SLC14A1, SLITRK4, SMOC1, SNAP25, SOCS2, SORCS1, SPIRE1, SRPX, SYT14, TMEM130, TMEM169, TMEM217, TNNI1, TREM1, WSCD2, XKR6, ZBTB16

Column: 12885_2024_13271_MOESM5_ESM.xlsx-Sheet_1-Unnamed_1
Genes (1421): ABCA10, ABCA3, ABCA6, ABCA7, ABCA9, ABCB10, ABCC4, ABCC6, ABHD14A, ABHD2, ABI3, ABI3BP, ACACB, ACADM, ACADS, ACADSB, ACAT1, ACBD7, ACKR2, ACKR3, ACO2, ACOT11, ACSM5, ACSS2, ACSS3, ACTR3C, ADAM22, ADAM33, ADAMTS10, ADAMTS17, ADAMTSL2, ADGRA3, ADGRB2, ADGRF1, ADGRF5, ADGRG1, ADGRL1, ADGRL4, ADH1B, ADK, ADM, ADORA1, AFG3L2, AGER, AGPAT4, AGRN, AGTR1, AGTRAP, AHCYL2, AHNAK2, AHR, AJUBA, AK1, AK7, AKAP12, AKAP3, AKAP7, AKR1C1, AKR1C2, ALDH1A2, ALDH1A3, ALDH1B1, ALDH1L1, ALDH3B1, ALDH4A1, ALDH6A1, ALG11, ALOX15B, ALOX5, ALS2CL, AMIGO2, AMY2B, ANGPTL4, ANK2, ANKRD13D, ANKRD22, ANKRD65, ANKRD9, ANO5, ANOS1, ANTXR2, ANXA1, ANXA5, AOX1, APAF1, APBA1, APLNR, APLP2, APOBEC3B, APOC1, APOD, APOE, APOL1, APPL2, AQP1, ARAP3, ARHGAP19, ARHGAP23, ARHGAP32, ARHGDIB, ARHGEF10L, ARHGEF15, ARHGEF17, ARHGEF19, ARK2C, ARMCX2, ARMCX3, ARMCX6, ARRDC2, ARVCF, ASAP2, ASB13, ASPA, ASPG, ASPNAT, ASXL3, ATAD3C, ATL1, ATP11A, ATP13A4, ATP1A1, ATP1B2, ATP2C2, ATP5F1B, ATP7B, ATP8B1, B3GALT5, B3GALT9, B3GNT5, B4GALNT2, B4GALT6, BAIAP2, BAIAP3, BBC3, BBLN, BBOX1, BCAT1, BCL11B, BCL6B, BDH1, BDKRB2, BGN, BHLHE40, BHLHE41, BICD1, BID, BLACAT1, BMAL1, BMERB1, BMP1, BMP2, BMP8B, BNIPL, BORA, BPHL, BRI3BP, BRICD5, BTBD19, BTNL9, C14orf132, C16orf86, C1QTNF7, C1orf116, C1orf210, C3orf52, C4B, C7, CA11, CACNA1D, CACNA1H, CACNA2D2, CADM1, CADM3, CAMK2B, CAMK2N1, CAMKK1, CANT1, CAPN5, CAPN6, CAPS, CARD9, CARNS1, CASTOR2, CASZ1, CBX4, CCDC138, CCDC148, CCDC187, CCDC85B, CCL28, CCM2L, CCN5, CCND1, CCND2, CCND3, CCNL2, CCNO, CCSER1, CD40, CD74, CD83, CDC25A, CDC25B, CDH13, CDH2, CDH24, CDH3, CDH6, CDHR3, CDKL1, CDKN2C, CEBPD, CECR2, CENPN, CENPV, CERS4, CES2, CES4A, CFAP126, CFAP251, CFAP91, CFD, CFI, CGN, CHCHD10, CHD4, CHDH, CHI3L1, CHI3L2, CHIT1, CHPF, CHST1, CHST10, CHST11, CHST2, CIART, CIB2, CILP, CILP2, CIMAP1B, CIP2A, CISD1, CISH, CKB, CLDN1, CLDN8, CLEC14A, CLEC7A, CLIC3, CLIC5, CLIP3, CLIP4, CLMN, CLMP, CLSTN2, CLU, CMBL, CMTM3, CMYA5, CNIH3, CNNM4, CNOT1, CNTFR, CNTN1, CNTN3, COBL, COL15A1, COL17A1, COL21A1, COL4A1, COL4A3, COL4A6, COL7A1, COL8A1, COL8A2, CORO6, COX10, COXFA4L2, CP, CPE, CPED1, CPS1, CPT1A, CPVL, CPXM2, CRABP2, CRACDL, CREB5, CRIP2, CRISPLD2, CRLF1, CRTC1, CRYBG3, CRYGN, CSAD, CSRNP3, CST6, CSTPP1, CTDSPL, CTF1, CTH, CTSB, CTSC, CTSH, CTSV, CTTNBP2, CUBN, CUX2, CWH43, CX3CL1, CXCL2, CYB5A, CYCS, CYP1B1, CYP4B1, CYP51A1, CYS1, CYSLTR2, CYYR1, DAPK2, DAPL1, DBN1, DBNDD1, DBP, DCBLD2, DCDC2, DCN, DCTPP1, DCUN1D3, DDIT4, DDR2, DEGS1, DENND2A, DENND6B, DHCR24, DHCR7, DHRS3, DIP2C, DIPK2B, DIRAS2, DIRAS3, DIXDC1, DLC1, DLEC1, DLG4, DLX3, DMKN, DMRT3, DNMBP, DOCK10, DOCK3, DOCK9, DPP4, DPP6, DPP7, DPT, DPYSL3, DRAP1, DRC11, DSCAML1, DSEL, DSG2, DTD2, DTX4, DUOX1, DUOX2, DUOXA2, DUSP4, DUSP5, DUSP6, DYNC1I1, DYSF, EBF2, EBI3, ECE1, ECT2, EDA2R, EDNRB, EFCAB13, EFEMP2, EFHD1, EFHD2, EFNA5, EGF, EGFL7, EGLN1, EHHADH, EMB, EMP3, ENG, ENPP2, ENPP5, ENTPD1, ENTREP2, EPB41L2, EPB41L3, EPB41L4B, EPHA4, EPHB2, EPHB3, EPHB6, EPOR, EPS8L1, ERCC5, ERFE, ERP27, ESRRA, ETFDH, ETNK2, ETV1, ETV4, ETV5, EVA1A, EXOC3L1, EXOC3L2, EXPH5, EYA2, F10, F2R, F2RL1, F2RL3, FA2H, FABP4, FAIM2, FAM107B, FAM110A, FAM124A, FAM135A, FAM149A, FAM167B, FAM171A1, FAM171A2, FAM174B, FAM181B, FAM184A, FAM20A, FAM43A, FARP2, FAT1, FAXDC2, FBF1, FBLN1, FBN3, FBXL2, FBXO17, FBXO2, FBXO32, FBXO41, FBXO44, FCER1G, FCGBP, FCGR2A, FCGR3A, FEM1C, FER1L6, FERMT1, FGF1, FGF10, FGF12, FGF13, FGF7, FGFR2, FGFRL1, FGL2, FGR, FHL2, FHOD1, FIBIN, FIGN, FLNC, FLRT1, FLT1, FLT4, FMNL2, FMOD, FN1, FNDC10, FNDC4, FNIP2, FOSL2, FOXA2, FOXE1, FOXJ1, FOXN3, FOXO3B, FOXO6, FOXP2, FOXQ1, FREM1, FRK, FRMD3, FRYL, FSCN2, FSTL3, FTCDNL1, FUT1, FXYD5, FXYD6, FYN, FZD1, FZD5, GABBR2, GABRE, GAL3ST3, GALE, GALNT7, GAMT, GAS1, GATM, GDF10, GDF15, GFPT2, GFRA1, GGCT, GHR, GINS4, GIPC3, GJA4, GJC1, GK, GLCCI1, GLDC, GLI1, GLIS2, GLT8D2, GNAL, GNAS, GNE, GOLGA8A, GOLGA8B, GOLM1, GOT1, GPAT3, GPC3, GPC6, GPCPD1, GPM6A, GPNMB, GPR132, GPR155, GPR176, GPR27, GPR4, GPRC5B, GPRIN2, GPSM1, GPX1, GPX4, GRAMD1A, GRAMD2A, GRB10, GREB1L, GRIP1, GSKIP, GSTM5, GULP1, GYG2, H2AX, HADH, HAP1, HAPLN3, HAS2, HBB, HCFC1R1, HDAC4, HDAC7, HDAC9, HECW2, HEG1, HES4, HES6, HEY1, HGD, HHATL, HIF3A, HIP1, HKDC1, HLA-DMB, HLA-DOA, HLA-DPA1, HLA-DPB1, HLA-DQB1, HLA-DQB2, HLA-DRB1, HMCN2, HMGA2, HMGCR, HMGCS1, HNMT, HOPX, HPN, HR, HS6ST3, HSD11B2, HSD17B11, HSPA2, HSPB6, HSPB7, HSPB8, HYAL2, IBA57, ICA1L, ICAM1, IDH3A, IDI1, IER5, IER5L, IFFO2, IFI6, IFT70A, IGF1, IGF2BP2, IGFBP3, IGFBP5, IGFBP6, IGSF1, IGSF10, IKBIP, IKZF2, IKZF3, IKZF4, IL17RD, IL1RAP, IL20RA, IL22RA1, IMPA2, INHBB, INPP5J, IQGAP2, IRAK1, IRAK2, IRX3, ISCU, ISYNA1, ITGA10, ITGA3, ITGAX, ITPRIP, JAG2, JAK3, JCAD, KBTBD11, KCNA2, KCNC3, KCND3, KCNH3, KCNJ11, KCNJ15, KCNJ16, KCNJ5, KCNK13, KCNK15, KCNN4, KDELR3, KDR, KIAA0513, KIAA1549, KIAA1755, KIF16B, KIF19, KIF1A, KIFC3, KIT, KL, KLF4, KLF5, KLHL11, KLHL2, KLHL3, KLK1, KLK2, KLK4, KNDC1, KRT80, L1CAM, LAMA2, LAMA5, LAMB3, LAMP3, LARP6, LAT2, LAYN, LBH, LBR, LCA5, LCN12, LDB3, LDHD, LDLRAD3, LDOC1, LEF1, LGALS1, LGI2, LIFR, LIMA1, LIMK1, LINGO2, LIPC, LIPH, LMO3, LMOD1, LMTK3, LONRF2, LPAR1, LPAR5, LPAR6, LPCAT3, LPL, LRATD2, LRG1, LRIG1, LRP2BP, LRRC1, LRRC15, LRRC3, LRRC37A3, LRRC46, LRRN1, LRRN4CL, LST1, LTBP3, LTC4S, LUC7L, LY6E, LYPLA1, LYSMD2, LYVE1, LZTS1, LZTS2, M1AP, MACIR, MAD2L2, MAL, MAMLD1, MAN1A1, MAP2, MAP2K6, MAP3K1, MAP3K6, MAPK11, MAPK12, MAPK15, MAPK4, MAPK8IP2, MAPKAPK3, MARCKS, MASP1, MATN2, MB, MBIP, MCTP2, MDK, ME3, MEGF9, MEIS1, MEIS2, MET, MFAP2, MFAP3, MFAP3L, MFAP5, MFGE8, MGAT4C, MICAL3, MID1, MILR1, MLLT11, MMP11, MMP16, MMRN1, MMRN2, MNMIP1, MOB3B, MPC1, MPV17, MPZL2, MRC2, MROH6, MRPL14, MSN, MST1, MT1H, MT1M, MTFR1, MTHFD1L, MTMR7, MUC15, MXD1, MXRA7, MXRA8, MYCL, MYEF2, MYH10, MYH11, MYL6B, MYO1G, MYO3B, MYOC, NAAA, NAB2, NANOS1, NAT14, NAV2, NBEAL1, NBL1, NCAM1, NCDN, NCMAP, NCR3LG1, NDNF, NDRG1, NDRG2, NECTIN4, NEGR1, NEK6, NELL2, NEO1, NES, NET1, NETO2, NEXMIF, NEXN, NFAM1, NFATC3, NFATC4, NFE2L3, NGEF, NGFR, NHERF1, NHERF2, NHSL2, NICOL1, NINJ1, NKD1, NKX2-1, NLRP2, NME3, NME5, NMNAT3, NMT2, NOCT, NOD1, NOL4, NOMO3, NOS3, NOTCH3, NOTCH4, NOVA2, NPAS3, NPC2, NPDC1, NPIPA1, NPM2, NPNT, NPTXR, NR1D1, NR1H3, NR3C2, NRBP2, NRCAM, NRG1, NRGN, NRP1, NRP2, NT5DC2, NTN1, NTRK2, NUAK2, NUDT17, NUGGC, NUPR1, NWD1, NXN, OBSL1, OGN, OLFM1, OMD, OPLAH, ORAI2, ORAI3, OSBPL1A, OSBPL6, OSR1, OSR2, OTOS, OXCT1, P3H3, P4HA2, PABPC1L, PAIP2B, PALM, PALM3, PAM, PANK1, PANK3, PANX2, PAPLN, PAPSS2, PARP14, PBX3, PCBP4, PCDH12, PCDH17, PCDH9, PCDHB5, PCED1B, PCNX2, PCOLCE2, PCSK2, PCSK6, PDE11A, PDE4B, PDE5A, PDGFB, PDGFRA, PDGFRL, PDLIM3, PDLIM4, PDLIM7, PDPN, PDZK1IP1, PEBP4, PEG3, PELI2, PER1, PFKFB2, PGAP4, PGBD5, PGM5, PGR, PHLDA1, PHLDA2, PHLDA3, PHLPP2, PHYH, PHYHIP, PI16, PI4K2B, PID1, PIGN, PIK3R3, PINLYP, PIWIL2, PKDCC, PLA2G4F, PLA2G7, PLA2R1, PLAAT3, PLAG1, PLAGL1, PLAU, PLCL2, PLD3, PLD4, PLEKHA4, PLEKHG1, PLEKHG2, PLEKHH2, PLEKHH3, PLEKHJ1, PLIN5, PLK3, PLPP3, PLPPR2, PLS3, PLSCR4, PLVAP, PLXDC1, PLXNA3, PLXNA4, PLXNC1, PLXND1, PMAIP1, PML, PODN, PODXL, PON3, PPARA, PPARG, PPARGC1A, PPIF, PPL, PPP1R12B, PPP1R3B, PPP1R9B, PRAF2, PRAG1, PRDM1, PRELID2, PRELP, PRICKLE1, PRIMA1, PRKACB, PRKAR2B, PRKCA, PRKCH, PRKN, PROM1, PROS1, PROX1, PRR15, PRR15L, PRRT3, PRSS22, PRSS23, PRXL2B, PSD3, PTCH1, PTGIS, PTK7, PTMS, PTP4A3, PTPRE, PTPRG, PTPRM, PTPRU, PTX3, PXYLP1, PYGM, QPCT, RAB11FIP1, RAB23, RAB27A, RAB34, RACGAP1, RADIL, RADX, RAG1, RALGPS2, RAMP2, RAMP3, RAP1GAP, RAPGEF3, RAPGEF4, RAPH1, RARG, RARRES2, RASD2, RASSF4, RASSF6, RASSF9, RAVER2, RBM24, RCAN1, RCN2, RELN, RERGL, RETSAT, RGCC, RGL2, RGL3, RGN, RGS2, RGS6, RHBDD2, RHBDF1, RHOBTB2, RHOD, RHPN1, RHPN2, RIC3, RIMKLA, RIMS3, RIN1, RINL, RND3, RNF150, RNF157, RNF208, RNF24, ROBO4, ROM1, ROR2, RPS6KA2, RPS6KA5, RPS6KA6, RPS6KL1, RRAS, RSPH6A, RSPO3, RSRP1, RTKN2, RTL5, RTN1, RTN4R, RUNX1, RUNX2, RYR1, S100A11, S100A13, S100A2, S100A4, S100A5, S1PR2, SACK1B, SALL1, SAMD4A, SAMD5, SBSPON, SCARA3, SCARA5, SCD5, SCEL, SCG5, SCGB2A1, SCN1B, SCN3A, SCN3B, SCNN1B, SCO1, SCUBE1, SCUBE2, SDC3, SDC4, SDCBP2, SDK1, SDK2, SEC14L2, SELENBP1, SELENOP, SELP, SELPLG, SEMA3B, SEMA3F, SEMA6A, SEMA6B, SEMA6D, SEPTIN4, SERP2, SERPINA1, SERPINA5, SERPINE1, SERTAD4, SERTM1, SETBP1, SFMBT1, SFRP1, SFTPB, SGCD, SGK3, SGPP2, SH2D3C, SH2D6, SH3GL1, SH3RF1, SH3RF2, SHANK3, SHC2, SHC3, SHE, SHF, SHISA2, SHISA3, SHISA4, SHPRH, SHROOM4, SKAP2, SLC16A4, SLC16A7, SLC16A9, SLC17A7, SLC19A1, SLC1A1, SLC1A3, SLC22A17, SLC22A23, SLC24A3, SLC25A15, SLC25A20, SLC25A25, SLC25A27, SLC25A33, SLC25A5, SLC26A9, SLC27A1, SLC29A4, SLC30A2, SLC31A1, SLC34A2, SLC35D1, SLC35D2, SLC39A10, SLC39A14, SLC39A8, SLC41A1, SLC43A1, SLC47A1, SLC4A4, SLC4A5, SLC67A2, SLC6A13, SLC6A6, SLC7A1, SLC7A2, SLC7A6, SLC9A7, SLC9D1, SLCO4A1, SLITRK5, SLMAP, SLPI, SMARCD3, SMIM1, SMIM10L2A, SMOC2, SMOX, SNCA, SNX1, SNX22, SNX25, SOCS1, SOCS6, SOD3, SORCS2, SOSTDC1, SOWAHC, SOX18, SOX5, SPAG5, SPARC, SPATA18, SPIRE2, SPMIP8, SPOCK1, SPOCK2, SPON2, SPR, SPRED1, SPRY1, SPRY4, SPSB1, SPTBN2, SPTBN5, SRCIN1, SREBF1, SRGAP2, SRL, SRRM3, SSBP4, ST3GAL1, ST3GAL4, ST3GAL5, ST6GAL2, ST8SIA1, ST8SIA4, STAB2, STAG1, STC1, STC2, STEAP2, STEAP4, STING1, STK32A, STMN3, STXBP6, SUCLG2, SV2A, SVEP1, SYDE2, SYNDIG1, SYNE4, SYNM, SYP, SYT13, SYT7, SYTL1, SYTL4, TACSTD2, TBC1D14, TBX3, TBXA2R, TC2N, TCEA2, TCEAL7, TCERG1L, TCIM, TDP2, TDRD10, TDRP, TENM3, TENT5C, TESC, TESMIN, TFCP2L1, TFF1, TFF3, TFRC, TGFA, TGFB1, TGFBI, THRB, THSD1, TIAM1, TIMP1, TIPE3, TJP3, TLE1, TLE4, TLL1, TLR3, TM4SF18, TM7SF2, TMC6, TMC8, TMEM119, TMEM132A, TMEM139, TMEM164, TMEM171, TMEM204, TMEM220, TMEM243, TMEM255B, TMEM45A, TMEM45B, TMEM63C, TMEM79, TMEM88, TMEM91, TMEM97, TMPPE, TMPRSS2, TMT1B, TNC, TNFRSF12A, TNFSF10, TNFSF15, TNIK, TNS3, TNXB, TOB1, TOX, TP53INP2, TPD52L1, TPM1, TPPP, TREM2, TRIB2, TRIM22, TRIM47, TRIM7, TRPM4, TSC22D1, TSPAN1, TSPAN11, TSPAN12, TSPAN15, TSPAN2, TSPAN4, TSPAN5, TSPAN7, TSPAN9, TSPYL2, TTC9, TUBB2A, TUFT1, TUSC3, TXNDC16, TXNRD1, TYRO3, UACA, UBE2E2, UBE2QL1, UBE4A, UBTD1, UCHL5, UCK2, UGDH, UGT8, ULBP3, UNC5B, UNC5C, UPP1, UQCRC2, UQCRFS1, USP37, USP53, VAMP1, VASN, VEGFA, VEGFC, VGLL3, VILL, VIM, VIT, VSTM2L, VWA1, WARS1, WDR86, WIPF3, WNT11, WNT3, WNT4, WNT5A, WTIP, XPR1, XYLT1, YAF2, ZDHHC11B, ZDHHC23, ZFP36L1, ZFP36L2, ZFTA, ZMAT1, ZMAT3, ZNF114, ZNF208, ZNF300, ZNF319, ZNF404, ZNF467, ZNF483, ZNF486, ZNF536, ZNF578, ZNF579, ZNF682, ZNF852, ZNF90, ZWINT, ZZEF1

Column: 12885_2024_13271_MOESM5_ESM.xlsx-Sheet_1-Unnamed_2
Genes (32): ABHD5, APOL4, ARL4C, C1R, CD80, CLEC4A, CSF2RB, CTLA4, DAPP1, DOK2, EVI2A, FAP, FOXP3, GPR68, HCK, ICOS, IL21R, KLHDC8A, LMTK1, LSP1, NINJ2, NKX3-2, NOD2, PHF21A, PRDM8, RARRES1, SERPINF1, SH2D2A, SLC26A8, SNX20, TAFA2, TIGIT

Column: 12885_2024_13271_MOESM5_ESM.xlsx-Sheet_1-Supplementary_Table_1_Details_of_intersecting_genes
Genes (72): AGT, AKR1B1, ALPL, ANGPT1, AQP4, AQP5, ARFGEF3, ATP10A, AUTS2, B3GAT1, C1QTNF1, CA4, CACNA1I, CACNB1, CCDC80, CCL21, CHRDL1, CHRM3, CHST7, COL11A2, DNAH11, DNAJC6, DTNA, ELAPOR1, EMILIN2, ERBB4, ESYT3, F3, F5, FHAD1, FLRT3, G0S2, GGT5, GLB1L2, IGDCC4, ISM1, KCNJ2, KCNQ5, MACROD2, MCM2, MFAP4, MFSD2A, MLPH, MYL4, NALF2, NIPAL1, NMB, NOSTRIN, NTM, NTRK3, OPN3, PASK, PCDH7, PDE8B, PDZRN4, PHEX, PLCH1, PMEL, PPP1R7, RAB7B, RIPOR2, RND2, RRAD, SCN4A, SCX, SGIP1, ST3GAL6, STAT4, SUSD2, TLR2, TMEM100, TMEM154

Column: 12885_2024_13271_MOESM5_ESM.xlsx-Sheet_1-Unnamed_5
Genes (15): BCAR3, C1S, CD44, COL13A1, COLEC12, DUOXA1, HEY2, LRP4, LRRK2, LUM, RNF146, SERGEF, SFRP2, SPACA6, TENM1

Column: 12885_2024_13271_MOESM5_ESM.xlsx-Sheet_1-Unnamed_6
Genes (9): ADAMTS9, CAPN3, ECM1, NOVA1, PNMA8B, PRR29, SSBP2, TMEM108, VSTM4
